Paper: PMC9307320 (part 20 of 25)
Source: Rummagene, which extracts columns of genes from supplementary tables. Genes are given as human symbols even where the study used another organism, and not in the table's order.

Column: si_table_5_ddac043.xlsx-melanocyte-gene
Caption: AMD (n = 9) and control (n = 10) donors across each cell population (**Supplementary Material, Table S5**)  Click here for additional data file
Genes (1506): ABCB5, ABCF1, ABL2, ABLIM1, ACP5, ACSL3, ACTB, ACTG1, ACTN4, ACTR2, ACTR3, ADAM10, ADAMTS1, ADD1, ADD3, ADH5, ADIPOR2, AEBP1, AFF3, AFF4, AFG3L2, AGPAT2, AHCYL1, AHI1, AHNAK, AIF1L, AKAP12, AKAP13, AKAP9, ALKBH7, AMD1, ANAPC11, ANAPC16, ANKRD11, ANKRD12, ANP32B, ANP32E, ANXA2, ANXA5, AP1S2, AP2B1, AP2M1, APLP2, APOD, APOE, APP, APPL1, ARF1, ARF4, ARF6, ARGLU1, ARHGAP5, ARHGDIA, ARHGDIB, ARID1B, ARID4B, ARID5A, ARID5B, ARIH1, ARL2, ARL6IP1, ARL6IP4, ARLN, ARMCX3, ARPC1A, ARPC1B, ARPC2, ARPC3, ARPC5, ARPP19, ARRDC3, ASAH1, ASH1L, ASPH, ASXL1, ATF3, ATF4, ATOX1, ATP1A1, ATP1B3, ATP2A2, ATP2B4, ATP5F1A, ATP5F1B, ATP5F1C, ATP5F1D, ATP5F1E, ATP5IF1, ATP5MC2, ATP5MC3, ATP5ME, ATP5MF, ATP5MG, ATP5MJ, ATP5MK, ATP5PD, ATP5PF, ATP5PO, ATP6AP2, ATP6V0B, ATP6V0E1, ATP6V1B2, ATP6V1D, ATP6V1E1, ATP6V1F, ATP6V1G1, ATRAID, ATRX, ATXN7L3B, AURKAIP1, AZI2, B2M, BACE2, BAG3, BAMBI, BBS5, BBX, BCAN, BCAP31, BCAS2, BCL2, BCL3, BCL6, BCLAF1, BDP1, BEX2, BEX3, BEX4, BHLHE40, BHLHE41, BIRC7, BLOC1S1, BLOC1S6, BLTP1, BLVRB, BNC2, BNIP3L, BOC, BOD1L1, BPTF, BRD2, BRD4, BRI3, BRK1, BSG, BTF3, BTG1, BTG2, BTG3, BUD31, BZW1, C11orf58, C11orf96, C12orf57, C19orf53, C6orf62, CABLES1, CACYBP, CALD1, CALM1, CALM2, CALM3, CALR, CAMLG, CAMTA1, CANX, CAPNS1, CAPZA2, CAPZB, CAST, CAV1, CAV2, CAVIN1, CBX3, CBX5, CCDC50, CCDC59, CCDC68, CCDC71L, CCDC88A, CCN2, CCND1, CCNI, CCNL1, CCT3, CCT4, CCT7, CCT8, CD164, CD44, CD46, CD47, CD48, CD55, CD59, CD63, CD81, CD82, CD99, CDC37, CDC42, CDC42EP3, CDH1, CDH19, CDK2, CDKN1A, CDKN1C, CDV3, CEBPB, CEBPD, CEBPZ, CEMIP2, CEP170, CERT1, CFAP97, CFDP1, CFH, CFL1, CGGBP1, CHCHD10, CHCHD2, CHCHD6, CHCHD7, CHD1, CHD2, CHD3, CHD4, CHD6, CHD9, CHL1, CHMP2A, CHMP3, CHORDC1, CHPT1, CHURC1, CIRBP, CITED1, CITED2, CLCN7, CLDND1, CLIC1, CLIC4, CLIP1, CLK1, CLSTN1, CLTA, CLTB, CLTC, CLU, CNBP, CNN3, CNPY2, COMMD6, COMT, COPE, COPRS, COPS2, COPS9, COX14, COX17, COX20, COX4I1, COX5B, COX6A1, COX6B1, COX6C, COX7A2, COX7A2L, COX7B, COX7C, COX8A, COXFA4, CPEB2, CPEB4, CPQ, CREBRF, CREM, CRTAC1, CRTAP, CRYAB, CRYL1, CSDE1, CSNK1A1, CSNK2B, CSRNP1, CSRP1, CST3, CSTB, CTNNA1, CTNNB1, CTNND1, CTSB, CTSD, CTSF, CTSK, CTSL, CTSZ, CUTA, CWC15, CWF19L2, CXCL2, CYBA, CYCS, CYGB, CYP27A1, CYSTM1, DAD1, DAZAP2, DBI, DCT, DCTN3, DDIT3, DDIT4, DDT, DDX17, DDX18, DDX21, DDX24, DDX3X, DDX3Y, DDX42, DDX46, DDX5, DDX6, DEGS1, DEK, DEPP1, DHRS7, DHX36, DLC1, DMKN, DNAJA1, DNAJA4, DNAJB1, DNAJB11, DNAJB14, DNAJB4, DNAJB6, DNAJB9, DNAJC3, DNAJC8, DOCK7, DPP7, DPYSL2, DST, DSTN, DSTYK, DUSP1, DUT, DYNC1H1, DYNC1I2, DYNC1LI2, DYNLL1, DYNLL2, DYNLRB1, ECH1, EDF1, EDNRB, EEA1, EEF1A1, EEF1B2, EEF1D, EEF2, EFHD1, EFNA1, EGR1, EID1, EIF1, EIF1AX, EIF1B, EIF2S2, EIF2S3, EIF3A, EIF3D, EIF3E, EIF3F, EIF3G, EIF3H, EIF3I, EIF3J, EIF3K, EIF3L, EIF3M, EIF4A2, EIF4A3, EIF4B, EIF4EBP2, EIF4G2, EIF4H, EIF5, EIF5A, EIF5B, ELOB, ELOC, EMP1, EMP3, ENDOD1, ENO1, ENPP2, ENY2, EPAS1, EPC1, EPHX1, EPS15, EPS8, ERBIN, ERC1, ERH, ERP29, ESD, ESF1, ETF1, ETFB, ETNK1, ETS1, ETS2, EVA1B, EWSR1, EZR, FAM133B, FAM177A1, FAM204A, FAM53B, FAM53C, FARP1, FAU, FBL, FBXO32, FCGRT, FDFT1, FERMT2, FGFR1OP2, FIS1, FKBP2, FKBP5, FKBP8, FLNA, FLOT1, FMN1, FMNL2, FNBP1, FNIP1, FNIP2, FOS, FOSB, FOSL2, FOXN3, FOXO3, FSTL3, FTH1, FTL, FUBP1, FUS, FXR1, FYN, G3BP1, GABARAPL1, GABARAPL2, GADD45A, GADD45B, GADD45GIP1, GAPDH, GAPDHS, GCC2, GDF15, GDI2, GGNBP2, GHITM, GLMP, GLO1, GLS, GLUL, GMPR, GNAI2, GNAQ, GNAS, GNB1, GNB2, GNG11, GNG12, GNG5, GNL3, GNPTAB, GOLGA2, GOLGA4, GOLGB1, GPBP1, GPM6B, GPNMB, GPR137B, GPR143, GPRC5A, GPRC5B, GPRIN3, GPX3, GPX4, GSN, GSTM3, GSTO1, GSTP1, GTF2A2, GTF2B, GTF2I, GUK1, GYPC, H1-0, H1-10, H2AC25, H2AC6, H2AJ, H2AX, H2AZ1, H2AZ2, H3-3A, H3-3B, H4C3, HACD1, HACL2, HADHA, HBP1, HDLBP, HEBP1, HECTD1, HERPUD1, HES1, HES4, HEXB, HEXIM1, HIGD2A, HINT1, HIPK2, HLA-A, HLA-B, HLA-C, HLA-E, HMGB1, HMGCS1, HMGN1, HMGN2, HMGN3, HNRNPA0, HNRNPA1, HNRNPA2B1, HNRNPA3, HNRNPAB, HNRNPC, HNRNPD, HNRNPDL, HNRNPF, HNRNPH1, HNRNPH2, HNRNPH3, HNRNPK, HNRNPM, HNRNPR, HNRNPU, HP1BP3, HPDL, HPGD, HPS5, HSBP1, HSP90AA1, HSP90AB1, HSP90B1, HSPA12A, HSPA1A, HSPA1B, HSPA2, HSPA5, HSPA6, HSPA8, HSPA9, HSPB1, HSPD1, HSPE1, HSPH1, HYCC1, ICAM1, ID1, ID2, ID3, ID4, IDI1, IDS, IER2, IER3, IER5, IER5L, IFI16, IFI27L2, IFI6, IFITM1, IFITM2, IFITM3, IFRD1, IGF1R, IGF2BP2, IGFBP7, IGSF8, IK, IL6ST, ILF3, INTS6, IPO7, IQGAP1, IRF1, IRF4, IRS2, ISCU, ITGB1, ITGB1BP1, ITM2B, ITM2C, ITPKB, IVNS1ABP, JADE1, JAK1, JMJD1C, JPT1, JTB, JUN, JUNB, JUND, KANK2, KCNAB2, KCNJ13, KDELR1, KDM6B, KDSR, KHDRBS1, KIDINS220, KIF5B, KIT, KLF2, KLF4, KLF6, KLF9, KLHL21, KMT2A, KMT2C, KMT2E, KPNA4, KPNB1, KRT10, KTN1, LAMP2, LAMTOR1, LAMTOR4, LAMTOR5, LAPTM4A, LARP1, LARP7, LDHA, LDHB, LDLR, LEPROT, LGALS1, LGALS3, LGALS3BP, LIMA1, LITAF, LMAN1, LMNA, LMO4, LONP2, LONRF1, LPAR6, LPGAT1, LPP, LRPAP1, LRRFIP1, LRRFIP2, LTAP1, LUC7L3, LYST, LZTS1, M6PR, MACF1, MAFB, MAFF, MAFG, MAGED2, MAL, MANF, MAP1LC3B, MAP2K2, MAP4, MARCHF6, MARCKS, MARCKSL1, MAT2A, MBNL1, MBP, MCC, MCL1, MDH1, MDH2, MED13L, MESD, MET, METAP2, METRNL, METTL9, MFGE8, MFSD12, MGP, MGST3, MICOS10, MIDN, MIF, MIMS2, MITF, MKNK2, MLANA, MLEC, MLPH, MMP14, MORF4L1, MORF4L2, MPDZ, MPHOSPH8, MRFAP1, MRPL20, MRPL33, MRPL51, MRPL57, MRPS21, MRPS6, MT-ATP6, MT-ATP8, MT-CO1, MT-CO2, MT-CO3, MT-CYB, MT-ND1, MT-ND2, MT-ND3, MT-ND4, MT-ND4L, MT-ND5, MT-ND6, MT1X, MT2A, MTCH1, MTDH, MTPN, MXI1, MXRA7, MYADM, MYC, MYCBP2, MYH9, MYL12A, MYL12B, MYL6, MYL9, MYLIP, MYO10, MYO5A, MZT2B, N4BP2L2, NABP1, NACA, NAMPT, NANS, NAP1L1, NARF, NARS1, NASP, NAV2, NBL1, NCKAP1, NCOR1, NDFIP1, NDRG1, NDRG2, NDUFA1, NDUFA11, NDUFA12, NDUFA13, NDUFA2, NDUFA3, NDUFA5, NDUFAF2, NDUFAF3, NDUFB1, NDUFB10, NDUFB11, NDUFB2, NDUFB4, NDUFB7, NDUFB8, NDUFB9, NDUFC1, NDUFC2, NDUFS5, NDUFS6, NDUFS7, NEDD4L, NEDD8, NEMF, NENF, NEU1, NFAT5, NFE2L1, NFE2L2, NFIA, NFIB, NFIC, NFIL3, NFKBIA, NFKBIZ, NIBAN1, NIN, NIPBL, NKTR, NOAZFP, NOL7, NONO, NOP53, NOP56, NPC2, NPM1, NR3C1, NR4A1, NR4A2, NR4A3, NRDC, NRIP1, NRP2, NSA2, NSD3, NSG1, NSRP1, NTRK2, NUCB1, NUCKS1, NUCLEOLIN, NUDC, NUDT3, NUDT4, NUFIP2, NUPR1, OAT, OAZ1, OCIAD1, ODF2L, OGA, OPTN, OSBPL1A, OSBPL8, OSBPL9, OSER1, OST4, OSTM1, PA2G4, PABPC1, PABPC4, PAFAH1B1, PAG1, PAIP2, PAK2, PAPOLA, PARK7, PAX3, PBRM1, PCBP1, PCBP2, PCDH7, PCF11, PCM1, PCMTD1, PCNP, PDAP1, PDCD4, PDCD6, PDCD7, PDE4DIP, PDIA3, PDIA6, PDK4, PDLIM3, PEBP1, PEG10, PFDN2, PFDN5, PFKFB2, PFN1, PGRMC1, PGRMC2, PHACTR1, PHB1, PHF20, PHF3, PHIP, PHLDA1, PHLPP1, PHPT1, PIK3R1, PIP4K2A, PIP4P2, PIR, PITHD1, PJA2, PKD2, PKN2, PLAAT3, PLAT, PLCG2, PLEKHA5, PLEKHO2, PLIN2, PLK2, PLS3, PLSCR1, PLXNC1, PMEL, PMP22, PNISR, PNN, PNPLA8, PNRC1, PNRC2, POLR1D, POLR2A, POLR2F, POLR2L, POMP, PPA1, PPDPF, PPIA, PPIB, PPIG, PPIL4, PPP1CB, PPP1R10, PPP1R12A, PPP1R15A, PPP1R15B, PPP4R2, PRDM2, PRDX1, PRDX2, PRDX5, PRDX6, PRELID1, PRKAR1A, PRKD3, PRKDC, PRMT2, PRNP, PRP4K, PRPF38B, PRPF40A, PRRC2B, PRRC2C, PRUNE2, PRXL2A, PSAP, PSIP1, PSMA1, PSMA7, PSMB1, PSMB4, PSMB6, PSMB7, PSMC6, PSMD4, PSMD8, PSME1, PTBP1, PTEN, PTGES3, PTMA, PTP4A2, PTPN1, PTPN11, PTPRA, PTPRJ, PTPRM, PTTG1IP, PUF60, PUM3, PURA, PYGL, PYURF, QKI, QPCT, R3HDM2, RAB11FIP1, RAB13, RAB14, RAB1A, RAB21, RAB27A, RAB2A, RAB38, RAB5A, RAB7A, RABAC1, RAC1, RACK1, RAD21, RAD23A, RALBP1, RAN, RAP1B, RAP2B, RAPGEF1, RB1CC1, RBBP6, RBIS, RBM25, RBM3, RBM39, RBM5, RBM8A, RBMX, RBPJ, RBX1, RCAN1, RDX, REEP5, REL, REV3L, REXO2, RFC1, RFLNB, RHEB, RHOA, RHOB, RHOBTB3, RHOQ, RIF1, RLF, RNF11, RNF145, RNH1, RNMT, RNPS1, RO60, ROCK1, ROMO1, ROPN1B, RPL10, RPL10A, RPL11, RPL12, RPL13, RPL13A, RPL14, RPL15, RPL17, RPL18, RPL18A, RPL19, RPL21, RPL22, RPL22L1, RPL23, RPL23A, RPL24, RPL26, RPL27, RPL27A, RPL28, RPL29, RPL3, RPL30, RPL31, RPL32, RPL34, RPL35, RPL35A, RPL36, RPL36A, RPL36AL, RPL37, RPL37A, RPL38, RPL39, RPL4, RPL41, RPL5, RPL6, RPL7, RPL7A, RPL8, RPL9, RPLP0, RPLP1, RPLP2, RPS10, RPS11, RPS12, RPS13, RPS14, RPS15, RPS15A, RPS16, RPS17, RPS18, RPS19, RPS2, RPS20, RPS21, RPS23, RPS24, RPS25, RPS26, RPS27, RPS27A, RPS27L, RPS28, RPS29, RPS3, RPS3A, RPS4X, RPS4Y1, RPS5, RPS6, RPS7, RPS8, RPS9, RPSA, RRAGD, RRBP1, RSF1, RSL1D1, RSL24D1, RSRC2, RSRP1, RTF1, RTN4, RTRAF, RWDD1, RYBP, S100A10, S100A11, S100A13, S100A6, S100B, SAMD4B, SAP18, SAR1A, SARAF, SAT1, SAT2, SAV1, SBDS, SCAF11, SCD, SDCBP, SEC11A, SEC11C, SEC31A, SEC61B, SEC61G, SEC62, SEC63, SECISBP2L, SELENOH, SELENOK, SELENOM, SELENOP, SELENOS, SELENOW, SEM1, SENP6, SEPTIN7, SEPTIN9, SERBP1, SERF2, SERINC1, SERP1, SERPINB1, SERPINB6, SERPINE2, SERPINF1, SERPING1, SERPINH1, SERTAD1, SESN3, SET, SETX, SF1, SF3B1, SF3B2, SF3B5, SF3B6, SFPQ, SGCD, SGK1, SGK3, SH3BGRL, SH3BGRL3, SIAH1, SIGIRR, SIRPA, SIVA1, SKIL, SKP1, SLC25A3, SLC25A33, SLC25A36, SLC25A4, SLC25A5, SLC25A6, SLC38A2, SLC39A6, SLC3A2, SLC4A7, SLC5A3, SLC66A2, SLC6A15, SLC6A8, SLC7A5, SLC7A8, SLIRP, SLK, SLTM, SMARCA5, SMARCC1, SMC3, SMC6, SMDT1, SMG1, SMIM26, SNAI2, SNCA, SNRNP70, SNRPB, SNRPB2, SNRPD2, SNRPD3, SNRPE, SNRPF, SNRPG, SNU13, SNW1, SNX3, SNX6, SOCS3, SOCS6, SOD1, SOD2, SON, SORT1, SOX10, SOX4, SOX6, SP100, SPAG9, SPARC, SPART, SPCS1, SPCS2, SPEN, SPP1, SPTAN1, SPTBN1, SPTSSA, SQSTM1, SREK1, SRI, SRP14, SRP72, SRRM1, SRRM2, SRSF1, SRSF10, SRSF11, SRSF2, SRSF3, SRSF4, SRSF5, SRSF6, SRSF7, SRSF9, SSB, SSBP1, SSR2, SSR3, SSR4, SSU72, ST13, ST3GAL4, ST3GAL5, STAG2, STAM, STAT3, STAT5A, STAU1, STIP1, STK24, STK32A, STMN1, STOM, STUB1, STX7, SUB1, SUCLG1, SUGT1, SULT1C2, SUMO2, SUMO3, SUPT16H, SWAP70, SYAP1, SYF2, SYNCRIP, SYNE2, SYNGR1, SYNPR, TACC1, TAF1D, TAF7, TAGLN2, TALDO1, TAOK1, TAX1BP1, TBC1D15, TBC1D7, TBCA, TCEA1, TCEAL4, TCEAL9, TCF25, TCP1, TERF2IP, TFAP2A, TGFBR2, TGIF1, TGOLN2, THRAP3, TIMP1, TIMP2, TIMP3, TIPARP, TJP1, TKT, TLE4, TLE5, TLN1, TM9SF3, TMA7, TMBIM1, TMBIM4, TMBIM6, TMED10, TMEM147, TMEM14C, TMEM219, TMEM230, TMEM258, TMEM50A, TMEM59, TMEM87A, TMEM98, TMF1, TMSB10, TMSB4X, TNFRSF14, TNFSF9, TNRC6B, TNS1, TOB1, TOB2, TOMM20, TOMM7, TOP1, TPI1, TPM3, TPP1, TPR, TPT1, TRA2A, TRA2B, TRAK2, TRIB2, TRIM63, TRIP11, TRIP12, TRIR, TRMT112, TRPM1, TSC22D1, TSC22D2, TSPAN10, TSPAN4, TSPO, TSPYL1, TSPYL2, TTC3, TTR, TUBA1A, TUBA1B, TUBB, TUBB2A, TUBB4B, TUFM, TUT4, TXN, TXNIP, TXNL1, TYR, TYRP1, U2SURP, UACA, UBA2, UBA52, UBALD2, UBB, UBC, UBE2A, UBE2B, UBE2D2, UBE2D3, UBE2I, UBE2L3, UBE2M, UBE2R2, UBE2S, UBE3A, UBL3, UBL5, UBXN1, UBXN4, UFC1, UGCG, UGDH, UPF2, UQCR10, UQCR11, UQCRB, UQCRH, UQCRQ, URI1, USF2, USP16, USP22, USP34, USP8, UTRN, VAMP2, VAPA, VASN, VAT1, VCP, VDAC1, VDAC2, VEGFB, VIM, VMP1, VPS13C, VPS28, VPS29, WAC, WARS1, WASF2, WASL, WBP11, WBP2, WDFY1, WDR26, WDR83OS, WIPI1, WNK1, WSB1, WTAP, XBP1, XRCC5, XRCC6, YBX1, YBX3, YME1L1, YOD1, YTHDC1, YWHAB, YWHAE, YWHAG, YWHAH, YWHAQ, YWHAZ, YY1, ZBTB10, ZBTB20, ZC3H13, ZC3H15, ZCCHC9, ZEB2, ZFAND5, ZFP36, ZFP36L1, ZFP36L2, ZFYVE16, ZKSCAN1, ZNF106, ZNF207, ZNF24, ZNF331, ZNF644, ZNF704, ZNF706, ZNHIT1, ZRANB2

Column: si_table_5_ddac043.xlsx-melanocyte-ensembl_id
Caption: AMD (n = 9) and control (n = 10) donors across each cell population (**Supplementary Material, Table S5**)  Click here for additional data file
Genes (1492): ABCB5, ABCF1, ABL2, ABLIM1, ACP5, ACSL3, ACTB, ACTG1, ACTN4, ACTR2, ACTR3, ADAM10, ADAMTS1, ADD1, ADD3, ADH5, ADIPOR2, AEBP1, AFF3, AFF4, AFG3L2, AGPAT2, AHCYL1, AHI1, AHNAK, AIF1L, AKAP12, AKAP13, AKAP9, ALKBH7, AMD1, ANAPC11, ANAPC16, ANKRD11, ANKRD12, ANP32B, ANP32E, ANXA2, ANXA5, AP1S2, AP2B1, AP2M1, APLP2, APOD, APOE, APP, APPL1, ARF1, ARF4, ARF6, ARGLU1, ARHGAP5, ARHGDIA, ARHGDIB, ARID1B, ARID4B, ARID5A, ARID5B, ARIH1, ARL2, ARL6IP1, ARL6IP4, ARLN, ARMCX3, ARPC1A, ARPC1B, ARPC2, ARPC3, ARPC5, ARPP19, ARRDC3, ASAH1, ASH1L, ASPH, ASXL1, ATF3, ATF4, ATOX1, ATP1A1, ATP1B3, ATP2A2, ATP2B4, ATP5F1A, ATP5F1B, ATP5F1C, ATP5F1D, ATP5F1E, ATP5IF1, ATP5MC2, ATP5MC3, ATP5ME, ATP5MF, ATP5MG, ATP5MJ, ATP5MK, ATP5PD, ATP5PF, ATP5PO, ATP6AP2, ATP6V0B, ATP6V0E1, ATP6V1B2, ATP6V1D, ATP6V1E1, ATP6V1F, ATP6V1G1, ATRAID, ATRX, ATXN7L3B, AURKAIP1, AZI2, B2M, BACE2, BAG3, BAMBI, BBS5, BBX, BCAN, BCAP31, BCAS2, BCL2, BCL3, BCL6, BCLAF1, BDP1, BEX2, BEX3, BEX4, BHLHE40, BHLHE41, BIRC7, BLOC1S1, BLOC1S6, BLTP1, BLVRB, BNC2, BNIP3L, BOC, BOD1L1, BPTF, BRD2, BRD4, BRI3, BRK1, BSG, BTF3, BTG1, BTG2, BTG3, BUD31, BZW1, C11orf58, C11orf96, C12orf57, C19orf53, C6orf62, CABLES1, CACYBP, CALD1, CALM1, CALM2, CALM3, CALR, CAMLG, CAMTA1, CANX, CAPNS1, CAPZA2, CAPZB, CAST, CAV1, CAV2, CAVIN1, CBX3, CBX5, CCDC50, CCDC59, CCDC68, CCDC71L, CCDC88A, CCN2, CCND1, CCNI, CCNL1, CCT3, CCT4, CCT7, CCT8, CD164, CD44, CD46, CD47, CD48, CD55, CD59, CD63, CD81, CD82, CD99, CDC37, CDC42, CDC42EP3, CDH1, CDH19, CDK2, CDKN1A, CDKN1C, CDV3, CEBPB, CEBPD, CEBPZ, CEMIP2, CEP170, CERT1, CFAP97, CFDP1, CFH, CFL1, CGGBP1, CHCHD10, CHCHD2, CHCHD6, CHCHD7, CHD1, CHD2, CHD3, CHD4, CHD6, CHD9, CHL1, CHMP2A, CHMP3, CHORDC1, CHPT1, CHURC1, CIRBP, CITED1, CITED2, CLCN7, CLDND1, CLIC1, CLIC4, CLIP1, CLK1, CLSTN1, CLTA, CLTB, CLTC, CLU, CNBP, CNN3, CNPY2, COMMD6, COMT, COPE, COPRS, COPS2, COPS9, COX14, COX17, COX20, COX4I1, COX5B, COX6A1, COX6B1, COX6C, COX7A2, COX7A2L, COX7B, COX7C, COX8A, COXFA4, CPEB2, CPEB4, CPQ, CREBRF, CREM, CRTAC1, CRTAP, CRYAB, CRYL1, CSDE1, CSNK1A1, CSNK2B, CSRNP1, CSRP1, CST3, CSTB, CTNNA1, CTNNB1, CTNND1, CTSB, CTSD, CTSF, CTSK, CTSL, CTSZ, CUTA, CWC15, CWF19L2, CXCL2, CYBA, CYCS, CYGB, CYP27A1, CYSTM1, DAD1, DAZAP2, DBI, DCT, DCTN3, DDIT3, DDIT4, DDT, DDX17, DDX18, DDX21, DDX24, DDX3X, DDX3Y, DDX42, DDX46, DDX5, DDX6, DEGS1, DEK, DEPP1, DHRS7, DHX36, DLC1, DMKN, DNAJA1, DNAJA4, DNAJB1, DNAJB11, DNAJB14, DNAJB4, DNAJB6, DNAJB9, DNAJC3, DNAJC8, DOCK7, DPP7, DPYSL2, DST, DSTN, DSTYK, DUSP1, DUT, DYNC1H1, DYNC1I2, DYNC1LI2, DYNLL1, DYNLL2, DYNLRB1, ECH1, EDF1, EDNRB, EEA1, EEF1A1, EEF1B2, EEF1D, EEF2, EFHD1, EFNA1, EGR1, EID1, EIF1, EIF1AX, EIF1B, EIF2S2, EIF2S3, EIF3A, EIF3D, EIF3E, EIF3F, EIF3G, EIF3H, EIF3I, EIF3J, EIF3K, EIF3L, EIF3M, EIF4A2, EIF4A3, EIF4B, EIF4EBP2, EIF4G2, EIF4H, EIF5, EIF5A, EIF5B, ELOB, ELOC, EMP1, EMP3, ENDOD1, ENO1, ENPP2, ENY2, EPAS1, EPC1, EPHX1, EPS15, EPS8, ERBIN, ERC1, ERH, ERP29, ESD, ESF1, ETF1, ETFB, ETNK1, ETS1, ETS2, EVA1B, EWSR1, EZR, FAM133B, FAM177A1, FAM204A, FAM53B, FAM53C, FARP1, FAU, FBL, FBXO32, FCGRT, FDFT1, FERMT2, FGFR1OP2, FIS1, FKBP2, FKBP5, FKBP8, FLNA, FLOT1, FMN1, FMNL2, FNBP1, FNIP1, FNIP2, FOS, FOSB, FOSL2, FOXN3, FOXO3, FSTL3, FTH1, FTL, FUBP1, FUS, FXR1, FYN, G3BP1, GABARAPL1, GABARAPL2, GADD45A, GADD45B, GADD45GIP1, GAPDH, GAPDHS, GCC2, GDF15, GDI2, GGNBP2, GHITM, GLMP, GLO1, GLS, GLUL, GMPR, GNAI2, GNAQ, GNAS, GNB1, GNB2, GNG11, GNG12, GNG5, GNL3, GNPTAB, GOLGA2, GOLGA4, GOLGB1, GPBP1, GPM6B, GPNMB, GPR137B, GPR143, GPRC5A, GPRC5B, GPRIN3, GPX3, GPX4, GSN, GSTM3, GSTO1, GSTP1, GTF2A2, GTF2B, GTF2I, GUK1, GYPC, H1-0, H1-10, H2AC25, H2AC6, H2AJ, H2AX, H2AZ1, H2AZ2, H3-3A, H3-3B, H4C3, HACD1, HACL2, HADHA, HBP1, HDLBP, HEBP1, HECTD1, HERPUD1, HES1, HES4, HEXB, HEXIM1, HIGD2A, HINT1, HIPK2, HLA-A, HLA-B, HLA-C, HLA-E, HMGB1, HMGCS1, HMGN1, HMGN2, HMGN3, HNRNPA0, HNRNPA1, HNRNPA2B1, HNRNPA3, HNRNPAB, HNRNPC, HNRNPD, HNRNPDL, HNRNPF, HNRNPH1, HNRNPH2, HNRNPH3, HNRNPK, HNRNPM, HNRNPR, HNRNPU, HP1BP3, HPDL, HPGD, HPS5, HSBP1, HSP90AA1, HSP90AB1, HSP90B1, HSPA12A, HSPA1A, HSPA1B, HSPA2, HSPA5, HSPA6, HSPA8, HSPA9, HSPB1, HSPD1, HSPE1, HSPH1, HYCC1, ICAM1, ID1, ID2, ID3, ID4, IDI1, IDS, IER2, IER3, IER5, IER5L, IFI16, IFI27L2, IFI6, IFITM1, IFITM2, IFITM3, IFRD1, IGF1R, IGF2BP2, IGFBP7, IGSF8, IK, IL6ST, ILF3, INTS6, IPO7, IQGAP1, IRF1, IRF4, IRS2, ISCU, ITGB1, ITGB1BP1, ITM2B, ITM2C, ITPKB, IVNS1ABP, JADE1, JAK1, JMJD1C, JPT1, JTB, JUN, JUNB, JUND, KANK2, KCNAB2, KCNJ13, KDELR1, KDM6B, KDSR, KHDRBS1, KIDINS220, KIF5B, KIT, KLF2, KLF4, KLF6, KLF9, KLHL21, KMT2A, KMT2C, KMT2E, KPNA4, KPNB1, KRT10, KTN1, LAMP2, LAMTOR1, LAMTOR4, LAMTOR5, LAPTM4A, LARP1, LARP7, LDHA, LDHB, LDLR, LEPROT, LGALS1, LGALS3, LGALS3BP, LIMA1, LITAF, LMAN1, LMNA, LMO4, LOC122455342, LONP2, LONRF1, LPAR6, LPGAT1, LPP, LRPAP1, LRRFIP1, LRRFIP2, LTAP1, LUC7L3, LYST, LZTS1, M6PR, MACF1, MAFB, MAFF, MAFG, MAGED2, MAL, MANF, MAP1LC3B, MAP2K2, MAP4, MARCHF6, MARCKS, MARCKSL1, MAT2A, MBNL1, MBP, MCC, MCL1, MDH1, MDH2, MED13L, MESD, MET, METAP2, METRNL, METTL9, MFGE8, MFSD12, MGP, MGST3, MICOS10, MIDN, MIF, MIMS2, MITF, MKNK2, MLANA, MLEC, MLPH, MMP14, MORF4L1, MORF4L2, MPDZ, MPHOSPH8, MRFAP1, MRPL20, MRPL33, MRPL51, MRPL57, MRPS21, MRPS6, MT1X, MT2A, MTCH1, MTDH, MTPN, MXI1, MXRA7, MYADM, MYC, MYCBP2, MYH9, MYL12A, MYL12B, MYL6, MYL9, MYLIP, MYO10, MYO5A, MZT2B, N4BP2L2, NABP1, NACA, NAMPT, NANS, NAP1L1, NARF, NARS1, NASP, NAV2, NCKAP1, NCOR1, NDFIP1, NDRG1, NDRG2, NDUFA1, NDUFA11, NDUFA12, NDUFA13, NDUFA2, NDUFA3, NDUFA5, NDUFAF2, NDUFAF3, NDUFB1, NDUFB10, NDUFB11, NDUFB2, NDUFB4, NDUFB7, NDUFB8, NDUFB9, NDUFC1, NDUFC2, NDUFS5, NDUFS6, NDUFS7, NEDD4L, NEDD8, NEMF, NENF, NEU1, NFAT5, NFE2L1, NFE2L2, NFIA, NFIB, NFIC, NFIL3, NFKBIA, NFKBIZ, NIBAN1, NIN, NIPBL, NKTR, NOAZFP, NOL7, NONO, NOP53, NOP56, NPC2, NPM1, NR3C1, NR4A1, NR4A2, NR4A3, NRDC, NRIP1, NRP2, NSA2, NSD3, NSG1, NSRP1, NTRK2, NUCB1, NUCKS1, NUCLEOLIN, NUDC, NUDT3, NUDT4, NUFIP2, NUPR1, OAT, OAZ1, OCIAD1, ODF2L, OGA, OPTN, OSBPL1A, OSBPL8, OSBPL9, OSER1, OST4, OSTM1, PA2G4, PABPC1, PABPC4, PAFAH1B1, PAG1, PAIP2, PAK2, PAPOLA, PARK7, PAX3, PBRM1, PCBP1, PCBP2, PCDH7, PCF11, PCM1, PCMTD1, PCNP, PDAP1, PDCD4, PDCD6, PDCD7, PDE4DIP, PDIA3, PDIA6, PDK4, PDLIM3, PEBP1, PEG10, PFDN2, PFDN5, PFKFB2, PFN1, PGRMC1, PGRMC2, PHACTR1, PHB1, PHF20, PHF3, PHIP, PHLDA1, PHLPP1, PHPT1, PIK3R1, PIP4K2A, PIP4P2, PIR, PITHD1, PJA2, PKD2, PKN2, PLAAT3, PLAT, PLCG2, PLEKHA5, PLEKHO2, PLIN2, PLK2, PLS3, PLSCR1, PLXNC1, PMEL, PMP22, PNISR, PNN, PNPLA8, PNRC1, PNRC2, POLR1D, POLR2A, POLR2F, POLR2L, POMP, PPA1, PPDPF, PPIA, PPIB, PPIG, PPIL4, PPP1CB, PPP1R10, PPP1R12A, PPP1R15A, PPP1R15B, PPP4R2, PRDM2, PRDX1, PRDX2, PRDX5, PRDX6, PRELID1, PRKAR1A, PRKD3, PRKDC, PRMT2, PRNP, PRP4K, PRPF38B, PRPF40A, PRRC2C, PRUNE2, PRXL2A, PSAP, PSIP1, PSMA1, PSMA7, PSMB1, PSMB4, PSMB6, PSMB7, PSMC6, PSMD4, PSMD8, PSME1, PTBP1, PTEN, PTGES3, PTMA, PTP4A2, PTPN1, PTPN11, PTPRA, PTPRJ, PTPRM, PTTG1IP, PUF60, PUM3, PURA, PYGL, PYURF, QKI, QPCT, R3HDM2, RAB11FIP1, RAB13, RAB14, RAB1A, RAB21, RAB27A, RAB2A, RAB38, RAB5A, RAB7A, RABAC1, RAC1, RACK1, RAD21, RAD23A, RALBP1, RAN, RAP1B, RAP2B, RAPGEF1, RB1CC1, RBBP6, RBIS, RBM25, RBM3, RBM39, RBM5, RBM8A, RBMX, RBPJ, RBX1, RCAN1, RDX, REEP5, REL, REV3L, REXO2, RFC1, RFLNB, RHEB, RHOA, RHOB, RHOBTB3, RHOQ, RIF1, RLF, RNF11, RNF145, RNH1, RNMT, RNPS1, RO60, ROCK1, ROMO1, ROPN1B, RPL10, RPL10A, RPL11, RPL12, RPL13, RPL13A, RPL14, RPL15, RPL17, RPL18, RPL18A, RPL19, RPL21, RPL22, RPL22L1, RPL23, RPL23A, RPL24, RPL26, RPL27, RPL27A, RPL28, RPL29, RPL3, RPL30, RPL31, RPL32, RPL34, RPL35, RPL35A, RPL36, RPL36A, RPL36AL, RPL37, RPL37A, RPL38, RPL39, RPL4, RPL41, RPL5, RPL6, RPL7, RPL7A, RPL8, RPL9, RPLP0, RPLP1, RPLP2, RPS10, RPS11, RPS12, RPS13, RPS14, RPS15, RPS15A, RPS16, RPS17, RPS18, RPS19, RPS2, RPS20, RPS21, RPS23, RPS24, RPS25, RPS26, RPS27, RPS27A, RPS27L, RPS28, RPS29, RPS3, RPS3A, RPS4X, RPS4Y1, RPS5, RPS6, RPS7, RPS8, RPS9, RPSA, RRAGD, RRBP1, RSF1, RSL1D1, RSL24D1, RSRC2, RSRP1, RTF1, RTN4, RTRAF, RWDD1, RYBP, S100A10, S100A11, S100A13, S100A6, S100B, SAMD4B, SAP18, SAR1A, SARAF, SARS1, SAT1, SAT2, SAV1, SBDS, SCAF11, SCD, SDCBP, SEC11A, SEC11C, SEC31A, SEC61B, SEC61G, SEC62, SEC63, SECISBP2L, SELENOH, SELENOK, SELENOM, SELENOP, SELENOS, SELENOW, SEM1, SENP6, SEPTIN2, SEPTIN7, SEPTIN9, SERBP1, SERF2, SERINC1, SERP1, SERPINB1, SERPINB6, SERPINE2, SERPINF1, SERPING1, SERPINH1, SERTAD1, SESN3, SET, SETX, SF1, SF3B1, SF3B2, SF3B5, SF3B6, SFPQ, SGCD, SGK1, SGK3, SH3BGRL, SH3BGRL3, SIAH1, SIGIRR, SIRPA, SIVA1, SKIL, SKP1, SLC25A3, SLC25A33, SLC25A36, SLC25A4, SLC25A5, SLC25A6, SLC38A2, SLC39A6, SLC3A2, SLC4A7, SLC5A3, SLC66A2, SLC6A15, SLC6A8, SLC7A5, SLC7A8, SLIRP, SLK, SLTM, SMARCA5, SMARCC1, SMC3, SMC6, SMDT1, SMG1, SMIM26, SNAI2, SNCA, SNRNP70, SNRPB, SNRPB2, SNRPD2, SNRPD3, SNRPE, SNRPF, SNRPG, SNU13, SNW1, SNX3, SNX6, SOCS3, SOCS6, SOD1, SON, SORT1, SOX10, SOX4, SOX6, SP100, SPAG9, SPARC, SPART, SPCS1, SPCS2, SPEN, SPP1, SPTAN1, SPTBN1, SPTSSA, SQSTM1, SREK1, SRI, SRP14, SRP72, SRRM1, SRRM2, SRSF1, SRSF10, SRSF11, SRSF2, SRSF3, SRSF4, SRSF5, SRSF6, SRSF7, SRSF9, SSB, SSBP1, SSR2, SSR3, SSR4, SSU72, ST13, ST3GAL4, ST3GAL5, STAG2, STAM, STAT3, STAT5A, STAU1, STIP1, STK24, STK32A, STMN1, STOM, STUB1, STX7, SUB1, SUCLG1, SUGT1, SULT1C2, SUMO2, SUMO3, SUPT16H, SWAP70, SYAP1, SYF2, SYNCRIP, SYNE2, SYNGR1, SYNPR, TACC1, TAF1D, TAF7, TAGLN2, TALDO1, TAOK1, TAX1BP1, TBC1D15, TBCA, TCEA1, TCEAL4, TCEAL9, TCF25, TCP1, TERF2IP, TFAP2A, TGFBR2, TGIF1, TGOLN2, THRAP3, TIMP1, TIMP2, TIMP3, TIPARP, TJP1, TKT, TLE4, TLE5, TLN1, TM9SF3, TMA7, TMBIM1, TMBIM4, TMBIM6, TMED10, TMEM147, TMEM14C, TMEM219, TMEM230, TMEM258, TMEM50A, TMEM59, TMEM87A, TMEM98, TMF1, TMSB10, TMSB4X, TNFRSF14, TNFSF9, TNRC6B, TNS1, TOB1, TOB2, TOMM20, TOMM7, TOP1, TPI1, TPM3, TPP1, TPR, TPT1, TRA2A, TRA2B, TRAK2, TRIB2, TRIM63, TRIP11, TRIP12, TRIR, TRMT112, TRPM1, TSC22D1, TSC22D2, TSPAN10, TSPAN4, TSPO, TSPYL1, TSPYL2, TTC3, TTR, TUBA1A, TUBA1B, TUBB, TUBB2A, TUBB4B, TUFM, TUT4, TXN, TXNIP, TXNL1, TYR, TYRP1, U2SURP, UACA, UBA2, UBA52, UBALD2, UBB, UBC, UBE2A, UBE2B, UBE2D2, UBE2D3, UBE2I, UBE2L3, UBE2M, UBE2R2, UBE2S, UBE3A, UBL3, UBL5, UBXN1, UBXN4, UFC1, UGCG, UGDH, UPF2, UQCR10, UQCR11, UQCRB, UQCRH, UQCRQ, URI1, USF2, USP16, USP22, USP34, USP8, UTRN, VAMP2, VAPA, VASN, VAT1, VCP, VDAC1, VDAC2, VEGFB, VIM, VMP1, VPS13C, VPS28, VPS29, WAC, WARS1, WASF2, WASL, WBP11, WBP2, WDFY1, WDR26, WDR83OS, WIPI1, WNK1, WSB1, WTAP, XBP1, XRCC5, XRCC6, YBX1, YBX3, YME1L1, YOD1, YTHDC1, YWHAB, YWHAE, YWHAG, YWHAH, YWHAQ, YWHAZ, YY1, ZBTB10, ZBTB20, ZC3H13, ZC3H15, ZCCHC9, ZEB2, ZFAND5, ZFP36, ZFP36L1, ZFP36L2, ZFYVE16, ZKSCAN1, ZNF106, ZNF207, ZNF24, ZNF331, ZNF644, ZNF704, ZNF706, ZNHIT1, ZRANB2
